Paper: PMC5453320
Gene lists read by software from the paper's tables and supplementary files (Rummagene). Names were converted to human gene symbols, whatever the organism studied; row order is not kept.

Column: supp_gr.219394.116_Supplemental_Table_S3.xlsx-Primers-Supplemental_Table_S3_List_of_primers_used_for_DRIP-qPCR
Caption: Supplemental Material
Genes (10): APOE VIM PRR5L FMR1 ID1 ING3 MYADM ZNF554 SNRPN NOP58
